Gene lists read by software from the paper's tables and supplementary files (Rummagene). Names were converted to human gene symbols, whatever the organism studied; row order is not kept.

Genes (9): ALKBH5, FTO, METTL16, YTHDC1, YTHDC2, YTHDF1, YTHDF2, YTHDF3, ZCCHC4
Column: LSA-2023-02240.nxml--Writers

Paper: PMC10629537
